Paper: PMC9494897
Gene lists read by software from the paper's tables and supplementary files (Rummagene). Names were converted to human gene symbols, whatever the organism studied; row order is not kept.

Column: 12987_2022_375_MOESM2_ESM.xlsx-RNAseq_analysis-Gene
Caption: maintenance of passive barrier function was confirmed in these samples (Additional file 1: Figure S**2**)  Additional file 2. Table S5
Genes (115): AARS1, ADAMTS1, ADM2, AKNA, ALDH1L2, ANGPTL1, ANKRD28, ASNS, ASS1, ATF3, ATF4, ATF5, ATP2C2, ATP8B4, C17orf107, CARS1, CBX4, CDC42EP1, CEBPB, CHAC1, COXFA4L2, CTH, CTTNBP2, CXCL12, CXCL14, CYP1A1, CYP3A7, CYP3A7-CYP3A51P, DDIT3, DDIT4, DDR2, DMGDH, EGF, EIF4EBP1, ELFN1, FAM167A, FOSL1, GABRP, GALNT5, GARS1, GOLT1A, GPR155, GRB10, GRIK1, GRIN2A, GRPR, HAX1, HMCN2, INKA2, KIF1A, LGALS1, LIF, LRRC63, MAB21L2, MAP1B, MARS1, MTHFD2, MTUS2, NALF1, NCAM1, NCAM2, NEFL, NTRK2, OPRD1, OSBPL6, PCDH20, PCDH9, PCK2, PHGDH, PLGLB2, PLSCR5, PMAIP1, PRR22, PSAT1, PSPH, PYCR1, PYGL, RAB27B, RCSD1, RELN, RPS6KA2, S100A4, SARS1, SERTM2, SESN2, SHMT2, SLC16A14, SLC1A4, SLC1A5, SLC25A48, SLC30A2, SLC4A5, SLC6A9, SLC7A1, SLC7A11, SLC7A3, SNTB1, SOBP, SPX, STAC3, STC2, SYNE1, TAC4, TGFB2, TRIB3, TRIM9, TSC22D3, TUBE1, VAV3, VEGFA, VTCN1, WARS1, WNT2, XPOT, YARS1

Column: 12987_2022_375_MOESM2_ESM.xlsx-GO_analysis-Drug_transmembrane_transporter_activity; 12987_2022_375_MOESM2_ESM.xlsx-GO_analysis-Organic_acid_transmembrane_transporter_activity
Caption: maintenance of passive barrier function was confirmed in these samples (Additional file 1: Figure S**2**)  Additional file 2. Table S5
Genes (6): SLC1A4, SLC1A5, SLC6A9, SLC7A1, SLC7A11, SLC7A3

Column: 12987_2022_375_MOESM2_ESM.xlsx-GO_analysis-Anion_transmembrane_transporter_activity
Caption: maintenance of passive barrier function was confirmed in these samples (Additional file 1: Figure S**2**)  Additional file 2. Table S5
Genes (7): SLC1A4, SLC1A5, SLC4A5, SLC6A9, SLC7A1, SLC7A11, SLC7A3

Column: 12987_2022_375_MOESM2_ESM.xlsx-GO_analysis-Protein_heterodimerization_activity
Caption: maintenance of passive barrier function was confirmed in these samples (Additional file 1: Figure S**2**)  Additional file 2. Table S5
Genes (5): ATF3, CEBPB, DDIT3, NEFL, VEGFA

Column: 12987_2022_375_MOESM2_ESM.xlsx-GO_analysis-Active_transmembrane_transporter_activity
Caption: maintenance of passive barrier function was confirmed in these samples (Additional file 1: Figure S**2**)  Additional file 2. Table S5
Genes (5): SLC1A4, SLC1A5, SLC4A5, SLC6A9, SLC7A11

Column: 12987_2022_375_MOESM2_ESM.xlsx-GO_analysis-DNA-binding_transcription_activator_activity_RNA_polymerase_II-specific
Caption: maintenance of passive barrier function was confirmed in these samples (Additional file 1: Figure S**2**)  Additional file 2. Table S5
Genes (5): AKNA, ATF3, CEBPB, DDIT3, FOSL1

Column: 12987_2022_375_MOESM2_ESM.xlsx-GO_analysis-Actin_binding
Caption: maintenance of passive barrier function was confirmed in these samples (Additional file 1: Figure S**2**)  Additional file 2. Table S5
Genes (5): MAP1B, RCSD1, S100A4, SNTB1, SYNE1
